Paper: PMC11954989
Gene lists read by software from the paper's tables and supplementary files (Rummagene). Names were converted to human gene symbols, whatever the organism studied; row order is not kept.

Column: 41598_2025_Article_95882.nxml-Table_1-Primer_name
Genes (21): ITGA5 CD34 ESAM SELP JAM3 CDH2 SELPLG CDH1 CD44 SIGLEC1 VCAM1 ICAM3 ITGA3 GAPDH ITGAV SELL ITGB6 CDH11 PCDH12 CEACAM1 ALCAM
